Paper: PMC6826991
Source: Rummagene, which extracts columns of genes from supplementary tables. Genes are given as human symbols even where the study used another organism, and not in the table's order.

Column: genes-10-00770.nxml--hGene
Caption: that were UES or OES in PharmacoDB (Figure 3G,H, Table 3, Table 4 and **Table 5**)  Yeast–human homologs predicted to buffer cytarabine to greater degree than gemcitabineCACNA1ACACNA1BCACNA1CCACNA1ECACNA1FNALCNSLC27A2SLC27A3GCH1BRSK1BRSK2ADIPOR1PAQR4NAP1L3NAP1L4TMEM87B
Genes (16): ADIPOR1, BRSK1, BRSK2, CACNA1A, CACNA1B, CACNA1C, CACNA1E, CACNA1F, GCH1, NALCN, NAP1L3, NAP1L4, PAQR4, SLC27A2, SLC27A3, TMEM87B
